Paper: PMC8386601
Gene lists read by software from the paper's tables and supplementary files (Rummagene). Names were converted to human gene symbols, whatever the organism studied; row order is not kept.

Column: KAUP_16_1695399.nxml--H_sapiens
Caption: C. elegans. Since the members of the GID-complex are even conserved in C. elegans (**Table 1**)  Proteins of the Gid-complex with accession numbers and protein domainsRANBP9RANBP10RMND5ARMND5BGID4ARMC8MKLN1GID8MAEA
Genes (7): MAEA GID8 GID4 RANBP9 RMND5A MKLN1 ARMC8
